Gene lists read by software from the paper's tables and supplementary files (Rummagene). Names were converted to human gene symbols, whatever the organism studied; row order is not kept.

Genes (5): FBN2, MYH3, MYH8, PIEZO2, TPM2
Column: jmir_v23i9e29412_app1.docx-4-Code
Caption: the apps. All the questions are listed in the codebook in Tables S1-S6 of **Multimedia Appendix 1**

Paper: PMC8512178
